Paper: PMC9434456
Source: Rummagene, which extracts columns of genes from supplementary tables. Genes are given as human symbols even where the study used another organism, and not in the table's order.

Column: glac068_suppl_supplementary_table_s5.xlsx-DMRs_time0-anno_gene_name
Caption: (Supplementary Methods). Interestingly, we detected 61 and 65 significant DMRs (Sidak-corrected p < .05; **Supplementary Table 5**)  Click here for additional data file
Genes (32): GET1 DTWD2 LRRC47 ZNF423 RADIL PLSCR2 LRRC27 SLC1A5 FBXO17 LPP TNNT3 ALOX5AP ZNF681 DACT3 CDH6 FHIT MAGI2 RCCD1 CFAP161 B4GALNT4 ARID3A PRSS50 ZNF311 ZNF714 RABEP1 ARHGAP45 ATP2C2 AP2A2 EPB41L3 PACSIN1 ITGAX GPD1

Column: glac068_suppl_supplementary_table_s5.xlsx-DMRs_timeL-anno_gene_name
Caption: (Supplementary Methods). Interestingly, we detected 61 and 65 significant DMRs (Sidak-corrected p < .05; **Supplementary Table 5**)  Click here for additional data file
Genes (35): AP2A2 ZNF311 BCL11B SLC2A8 IGF2BP1 SH3PXD2A LRRC27 DDR2 ITGAX PACSIN1 PMAIP1 DACT3 MAGI2 ZNF681 ZNF423 S100A2 DENND3 ALOX5AP RCCD1 PLEKHN1 PLSCR2 ZNF714 PLK2 CFAP161 EIF4E GET1 DTWD2 FBXO17 TNNT3 PRSS50 IL18RAP LRRC47 SORD PON1 CDH6
